Paper: PMC10996586
Source: Rummagene, which extracts columns of genes from supplementary tables. Genes are given as human symbols even where the study used another organism, and not in the table's order.

Column: nihpp-2024.03.26.586836v1.nxml-Table_1-Gene
Genes (13): GAPDH IL6 SLC2A1 AKT1 GCK G6PC1 PPARGC1A SLC2A2 TNF SLC2A4 INSR UCP1 B2M
